Gene lists read by software from the paper's tables and supplementary files (Rummagene). Names were converted to human gene symbols, whatever the organism studied; row order is not kept.

Genes (17): NR4A1, HBEGF, CDKN1A, THBD, EVI2A, FRMD6, CXCL8, RGS16, ITK, NR4A2, OSM, SERPINB4, PLAUR, KRT17, CXCR4, ZFP36L2, FOSB
Column: fvets-08-662002.nxml--Gene_symbol
Caption: post-infection time points (relative to the −1 week pre-infection control time point). In addition, **Table 1**  Nineteen genes that exhibited statistically significant differential expression for each of the five post-infection time points vs. the −1 week pre-infection control time pointITKNR4A1CXCR4THBDZFP36L2NR4A2RGS16KRT17FOSBCDKN1AEVI2APLAUROSMCXCL8HBEGFFRMD6—SERPINB4

Paper: PMC8193354
